Gene lists read by software from the paper's tables and supplementary files (Rummagene). Names were converted to human gene symbols, whatever the organism studied; row order is not kept.

Genes (21): CHD1, CHD3, CTCF, CXXC1, INO80, INO80B, NPM1, PHF20L1, PHF6, RBM39, SPIN1, SSRP1, TAF2, TAF3, TOP1, WDR3, WDR70, WDR75, ZCCHC10, ZCCHC17, ZNF136
Column: 41467_2024_55046_MOESM1_ESM.pdf-0-Protein

Genes (377): ABCF1, ACACA, ACIN1, AGO2, AHCYL1, ALPI, ANP32A, ANP32B, ANP32E, ANXA3, AP3D1, ARL6IP4, ATAD3B, ATRX, BAP1, BAZ1B, BAZ2A, BBX, BMS1, BOP1, BRD2, BRD3, BRD4, BRD7, BRD9, BRIX1, BSG, BUB3, C1orf35, CASP14, CBX5, CCDC86, CCT4, CCT6A, CCT7, CDK1, CDK11A, CENPB, CFL1, CHD1, CHD3, CHD4, CIRSR, CNBP, COIL, CPS1, CPT1A, CSDE1, CTCF, CTSC, CWF19L2, CXXC1, CYFIP1, CYP3A43, DDX1, DDX17, DDX21, DDX23, DDX27, DDX3X, DDX41, DDX5, DDX56, DDX6, DEK, DHCR7, DLD, DNAJB4, DNAJC9, EBNA1BP2, EEF1A1, EIF2AK2, EIF2S1, EIF2S2, EIF2S3, EIF3CL, EIF3F, EIF5A, ELL, EMG1, ENO1, EPRS1, ERGIC1, ESF1, FAU, FBL, FDPS, FGF2, FMR1, FRG1, FSCN1, FTSJ3, GCN1, GMPS, GNB1, GNL3, GPATCH1, GPATCH4, GPATCH8, GTF3C1, GTPBP4, H1-0, H1-10, H1-2, H1-3, H1-4, H2AC20, H2AC6, H2BC18, H2BC21, H3-3B, H3C12, H4C16, HEATR1, HLA-A, HMGB1, HMGB2, HMGXB4, HNRNPA2B1, HNRNPAB, HNRNPDL, HNRNPH1, HNRNPK, HNRNPL, HNRNPR, HNRNPU, HNRNPUL1, HNRNPUL2, HP1BP3, HSPA1B, HSPD1, IARS1, ILF3, IMPA2, INO80, INO80B, KARS1, KBTBD6, KHDRBS1, KHSRP, KNOP1, KPNA6, KRT8, KYNU, LARP7, LBR, LDHA, LDHB, LGALS3BP, LGMN, LLPH, LRRC59, LTV1, LYAR, MACROH2A1, MAPRE1, MATR3, MBNL1, MCCC1, MED19, MLLT3, MOV10, MRPL17, MRPL2, MRPL24, MRPL3, MRPL9, MRPS11, MRPS34, MRTO4, MT-CO2, MYBBP1A, MYO1B, NAA35, NAA40, NEU2, NHERF2, NHP2, NIFK, NKAP, NKTR, NOL7, NOLC1, NOP2, NOP56, NOP58, NPM1, NRDE2, NSA2, NUCLEOLIN, NUDT16L1, NUTF2, PA2G4, PAF1, PAK1IP1, PC, PCBP1, PCBP2, PCCA, PCMT1, PDHA1, PES1, PGAM2, PGD, PGK1, PHF20L1, PHF6, PHIP, PKM, PNISR, PNN, POLR1F, POP1, PPA1, PPIG, PPP2CA, PPRC1, PRDX1, PRDX3, PRDX4, PRKDC, PRP4K, PRPF40A, PRPS1L1, PSMD14, PSMG1, PUM3, PURA, PXK, RAB1B, RAB5C, RAD18, RAN, RBBP6, RBM25, RBM28, RBM3, RBM34, RBM39, RBMS1, RBMX2, RBPJ, RNPS1, RP9, RPF2, RPL10, RPL11, RPL13, RPL14, RPL17, RPL18, RPL19, RPL21, RPL23, RPL23A, RPL24, RPL26, RPL27, RPL27A, RPL28, RPL29, RPL32, RPL34, RPL35, RPL36, RPL36A, RPL36AL, RPL37, RPL39, RPL4, RPL5, RPL6, RPL7, RPL7A, RPL8, RPP30, RPS10, RPS11, RPS14, RPS16, RPS17, RPS2, RPS20, RPS23, RPS24, RPS25, RPS26, RPS27A, RPS3, RPS3A, RPS4X, RPS6, RPS8, RPS9, RRM1, RRP1, RRP9, RRS1, RSBN1, RSBN1L, RSL1D1, SAR1A, SART3, SBDS, SCAF1, SEC61A1, SET, SFXN1, SLC16A3, SLC25A3, SLC25A5, SLC25A6, SLC7A5, SLTM, SNRPA1, SNRPB, SON, SPIN1, SREK1IP1, SRM, SRP14, SRP19, SRP72, SRPK1, SRPK2, SRRM1, SRRM2, SRRT, SRSF11, SRSF3, SRSF7, SSRP1, STAU2, STOM, SUMO2, TAF2, TAF3, TAOK1, TAOK2, TCOF1, TCP1, TFRC, TIMM50, TMED1, TMEM33, TOP1, TOP2A, TOP2B, TRMT10C, TTF1, TXLNG, U2AF2, U2SURP, UBA52, UBE2H, UBE2L3, UFM1, USP42, USP47, UTP23, UTP25, VAPA, VCF1, VSIG8, WDR3, WDR43, WDR70, WDR75, YWHAH, ZC3H15, ZC3H18, ZCCHC10, ZCCHC17, ZCCHC4, ZFP91, ZFX, ZNF136
Column: 41467_2024_55046_MOESM4_ESM.xlsx-Supplementary_Fig_21-Gene

Paper: PMC11704063
